Paper: PMC11641673
Gene lists read by software from the paper's tables and supplementary files (Rummagene). Names were converted to human gene symbols, whatever the organism studied; row order is not kept.

Column: v1.xml-Table_1-Related_gene
Genes (9): JMJD1C, GCKR, TKTL1, DMD, SHBG, GLIS3, MSN, RTL9, TNFSF12
